Paper: PMC6538673
Gene lists read by software from the paper's tables and supplementary files (Rummagene). Names were converted to human gene symbols, whatever the organism studied; row order is not kept.

Column: 41419_2019_1656_MOESM3_ESM.docx-0-Gene_Symbol
Caption: Primers were purchased from Sigma Aldrich. Primer sequences are reported in Supplementary Table **2**  Supplementary Table 2
Genes (12): ARG2 B2M CCL22 IL10 IL1B KIT KITLG NANOG NOS2 POU5F1 SOX2 TNF
